Paper: PMC4748815
Source: Rummagene, which extracts columns of genes from supplementary tables. Genes are given as human symbols even where the study used another organism, and not in the table's order.

Column: supp_054833.115_Dataset_S1.xls-Summary-Gene_Symbol
Caption: Supplemental Material
Genes (690): A2M, ABCF2, ACBD5, ACIN1, ACOD1, ACTA2, ACTB, ACTC1, ACTN4, ACTR2, ACTR3, AFF4, AHCYL1, AKAP8, ALB, ALDOA, ALYREF, AMBRA1, ANXA2, APOB, AQR, ARAP3, ARF3, ARF4, ARFGEF2, ARGLU1, ARHGEF6, ARHGEF7, ARL1, ARPC1B, ARPC2, ARPC3, ARPC4, ARPC5, ASPH, ATP2A1, ATP2A2, ATP5F1A, ATP6V1A, ATP6V1B1, ATP6V1H, ATXN2L, BANF1, BCAS2, BCLAF1, BMI1, BRIX1, BUD31, C3, C4A, CACTIN, CAD, CALM1, CALU, CAND1, CANX, CAPZA1, CAPZA2, CAPZB, CBX4, CBX8, CCAR2, CCDC12, CCNK, CCNL1, CCT2, CCT3, CCT4, CCT5, CCT6A, CCT7, CCT8, CDC40, CDC5L, CDK11B, CFAP20, CFL1, CHERP, CHTOP, CKAP5, CLASRP, CLK3, CLTC, CLTCL1, CNOT1, CNOT10, CNOT11, CNOT2, CNOT3, CNOT6, CNOT6L, CNOT7, CNOT8, CNOT9, CORO1A, CORO1C, CRBN, CRNKL1, CSNK2A1, CUL2, CUL5, CWC15, CWC22, CYFIP1, DCAF10, DCAF7, DCD, DDB1, DDX1, DDX10, DDX18, DDX21, DDX24, DDX3X, DDX41, DDX46, DDX5, DHX15, DHX30, DHX9, DICER1, DKC1, DLAT, DNAJA1, DNAJA2, DNAJA3, DNAJB11, DNAJB6, DNAJC10, DOCK8, DSG1, DSP, DYNC1I2, DYNLL1, DYNLL2, EBNA1BP2, EEF1A1, EEF1G, EEF2, EFHD2, EFTUD2, EIF4A1, EIF4A3, EIF4E2, EIF5A, EIF6, ELAVL1, ELOB, ELOC, EMD, ENO1, ENO3, ENY2, EPPK1, ERH, ESYT1, ESYT2, ETV3, FAM120A, FAR1, FAU, FBL, FBLL1, FBXO28, FHL3, FIP1L1, FLG, FLG2, FLNA, FLNB, FN1, FRMD4A, FTH1, FUS, FXR1, FXR2, GAB2, GAPDH, GCN1, GID8, GIGYF1, GIGYF2, GIT1, GIT2, GLUD1, GNA12, GNAI2, GPATCH4, GPATCH8, GPHN, GSN, GTF2I, GTPBP4, H1-4, H1-5, H2AC11, H2AC4, H2AX, H2BC12, H3C1, H4C1, HAT1, HDAC1, HIC2, HMGA1, HMGN2, HNRNPA1, HNRNPA2B1, HNRNPA3, HNRNPAB, HNRNPC, HNRNPCL1, HNRNPD, HNRNPF, HNRNPH1, HNRNPH2, HNRNPK, HNRNPM, HNRNPU, HNRNPUL2, HP, HRG, HRNR, HSD17B4, HSP90AA1, HSP90AB1, HSP90B1, HSPA1A, HSPA5, HSPA6, HSPA8, HSPA9, HSPD1, HUWE1, IDH3B, IFITM1, IK, IKZF1, INTS3, IPO7, IQGAP1, IQSEC1, IQSEC2, IRF2BP1, IRF2BP2, IRF2BPL, ISYNA1, JUP, KHDRBS1, KIF4A, KIF5B, KIF5C, KLC1, KLHDC10, KPNB1, KRT1, KRT10, KRT14, KRT16, KRT17, KRT2, KRT3, KRT4, KRT5, KRT6A, KRT6B, KRT75, KRT77, KRT78, KRT8, KRT80, KRT9, LCK, LGALS3, LINS1, LMNA, LMNB1, LPL, LPXN, LRP1, LSM12, LUC7L, LUC7L2, LUC7L3, LYZ, MAGOH, MAK16, MATR3, MED12, MED23, MED24, MFAP1, MLLT1, MORC3, MPEG1, MTCL2, MTMR1, MTMR2, MTSS1, MYBBP1A, MYH10, MYH14, MYH9, MYL12B, MYL6, MYL6B, MYO18A, MYO1C, MYO1D, MYO1E, MYO1F, MYO5A, MYO5C, MYO9B, MZT1, NAGLU, NAP1L1, NARS1, NAT10, NAV2, NDUFS1, NEDD1, NEFL, NEFM, NISCH, NLRP3, NME7, NOP2, NOP56, NOS2, NPM1, NRP2, NT5DC2, NUCLEOLIN, NUDT21, NUFIP2, NUP188, NUP93, P4HA1, P4HB, PABPC1, PAK1, PAK2, PAK3, PAXBP1, PCBP1, PCBP3, PCGF2, PCMT1, PCMTD1, PCMTD2, PDCD6, PDHB, PDHX, PDIA6, PFDN2, PFKL, PGAM5, PHC2, PHF5A, PKM, PLEC, PLRG1, PNN, POF1B, POLR2H, POTEF, PPIG, PPIL1, PPP1CC, PPP1R12A, PPP1R9B, PPP2CB, PPP2R1A, PPP2R2A, PPP2R5E, PPP6C, PPP6R3, PRDX1, PRDX2, PRDX3, PRDX4, PRKAR1A, PRKD2, PRKD3, PRMT1, PRMT2, PRMT5, PRP4K, PRPF19, PRPF3, PRPF31, PRPF38A, PRPF38B, PRPF39, PRPF4, PRPF40A, PRPF6, PRPF8, PRRT3, PRSS1, PSMA5, PSMC2, PSMD2, PSMD3, PTGS1, PTGS2, PTMA, PUF60, PUM3, PWP1, PYCR1, QKI, RAB33B, RAB40B, RAB40C, RAC2, RACK1, RALY, RANGAP1, RARS1, RASAL2, RASGRP3, RAVER1, RBBP6, RBM14, RBM17, RBM22, RBM25, RBM28, RBM39, RBM7, RBM8A, RBMX, RBMXL2, RCN2, RING1, RNF2, RNF220, RNF41, RNPS1, RPL10, RPL10A, RPL11, RPL12, RPL13, RPL13A, RPL14, RPL15, RPL17, RPL18, RPL18A, RPL19, RPL21, RPL22, RPL22L1, RPL23, RPL23A, RPL24, RPL26, RPL27, RPL27A, RPL28, RPL29, RPL3, RPL30, RPL31, RPL32, RPL34, RPL35, RPL35A, RPL36, RPL36A, RPL37, RPL37A, RPL38, RPL39, RPL4, RPL5, RPL6, RPL7, RPL7A, RPL8, RPL9, RPLP0, RPLP1, RPLP2, RPN1, RPS10, RPS11, RPS12, RPS13, RPS14, RPS15, RPS15A, RPS16, RPS17, RPS18, RPS19, RPS2, RPS20, RPS23, RPS24, RPS25, RPS26, RPS27, RPS27A, RPS27L, RPS28, RPS3, RPS3A, RPS4X, RPS4Y1, RPS5, RPS6, RPS7, RPS8, RPS9, RPSA, RRBP1, RSRC1, RSRC2, RTCB, RTRAF, RUVBL1, RYR1, S100A7, S100A8, S100A9, SAP18, SAP30BP, SART1, SBF1, SBF2, SEC16A, SEC61A1, SERBP1, SF3A1, SF3A2, SF3A3, SF3B1, SF3B2, SF3B3, SF3B4, SF3B5, SF3B6, SHMT2, SKP1, SLC25A5, SMU1, SNRNP200, SNRNP27, SNRNP40, SNRNP70, SNRPA1, SNRPB, SNRPB2, SNRPC, SNRPD1, SNRPD2, SNRPD3, SNRPE, SNRPF, SNU13, SNW1, SNX9, SOD3, SON, SPECC1, SQSTM1, SREK1, SRF, SRP68, SRP72, SRRM1, SRRM2, SRRT, SRSF1, SRSF10, SRSF11, SRSF2, SRSF3, SRSF4, SRSF5, SRSF6, SRSF7, SRSF9, SSBP1, SSR1, STEEP1, STOM, STUB1, SUGP1, SYF2, TACC3, TBL1X, TCHP, TCP1, TFIP11, TFRC, THRAP3, TLE1, TLE3, TLE4, TLE5, TLN1, TLN2, TMOD3, TMX3, TOGARAM1, TPD52L2, TPI1, TPM1, TPM3, TRA2A, TRA2B, TRAF7, TRIM28, TRMT6, TSLIG3A, TUBA1B, TUBA1C, TUBA3C, TUBA4A, TUBA4B, TUBAL3, TUBB, TUBB2A, TUBB3, TUBB4A, TUBB4B, TUBB6, TUBG1, TUBGCP2, TUBGCP3, TUBGCP4, TUBGCP5, TUBGCP6, TUFM, TXN, TXNDC5, U2AF1, U2AF2, U2SURP, UBAP2L, UBB, UBR5, UGGT1, USP7, USP9X, USP9Y, VDAC2, VIM, VPS16, VTN, WDR26, WDR6, WDR62, XAB2, XPO5, YBX1, YBX3, YTHDF2, YTHDF3, YWHAB, YWHAE, YWHAG, YWHAH, YWHAQ, YWHAZ, ZC3H18, ZCCHC8, ZEB2, ZFP36, ZKSCAN4, ZKSCAN8, ZMAT2, ZNF180, ZNF24, ZNF281, ZNF326, ZNF358, ZNF436, ZNF629, ZNF638, ZNF768, ZNF804B, ZRANB2, ZSCAN22, ZSCAN26

Column: supp_054833.115_Dataset_S1.xls-NRS-Gene_Symbol
Caption: Supplemental Material
Genes (299): A2M, ACOD1, ACTA2, ACTB, ACTC1, ACTN4, ACTR3, ALB, ALYREF, APOB, ARPC4, ASPH, ATP2A2, ATP5F1A, ATP6V1B1, ATP6V1H, BCLAF1, C3, C4A, CAD, CALM1, CANX, CAPZA1, CAPZA2, CAPZB, CCAR2, CHTOP, CLTC, CNOT1, CRBN, CSNK2A1, CUL2, CUL5, DCD, DDB1, DDX1, DDX18, DDX21, DDX3X, DDX5, DHX15, DHX9, DLAT, DNAJA1, DOCK8, DSG1, EEF1A1, EEF1G, EFTUD2, EIF4E2, EIF6, ELAVL1, ELOB, ELOC, EPPK1, FAU, FBL, FBLL1, FHL3, FLG2, FN1, FUS, GAPDH, GIT1, GIT2, GNAI2, GPHN, GTF2I, GTPBP4, H1-4, H1-5, H2AC11, H2AC4, H2BC12, H3C1, H4C1, HAT1, HIC2, HMGA1, HMGN2, HNRNPA1, HNRNPA2B1, HNRNPA3, HNRNPC, HNRNPCL1, HNRNPK, HNRNPU, HP, HRG, HRNR, HSD17B4, HSP90AB1, HSPA1A, HSPA5, HSPA6, HSPA8, HSPA9, HSPD1, IRF2BPL, ISYNA1, JUP, KHDRBS1, KIF4A, KIF5B, KIF5C, KLC1, KLHDC10, KRT1, KRT10, KRT14, KRT2, KRT3, KRT5, KRT6A, KRT6B, KRT75, KRT77, KRT78, KRT8, KRT9, LGALS3, LMNA, LUC7L, LUC7L2, LUC7L3, MATR3, MFAP1, MYBBP1A, MYH10, MYH14, MYH9, MYL12B, MYL6, MYL6B, MYO1E, NAT10, NEFL, NEFM, NOP56, NPM1, NUDT21, PABPC1, PCBP1, PCMT1, PCMTD2, PDCD6, PDHX, PDIA6, PGAM5, PLEC, POTEF, PRDX1, PUF60, QKI, RALY, RASAL2, RBM14, RBM25, RBM39, RBMX, RNPS1, RPL10, RPL10A, RPL11, RPL12, RPL13, RPL13A, RPL14, RPL15, RPL17, RPL18, RPL18A, RPL19, RPL21, RPL22, RPL22L1, RPL23, RPL23A, RPL24, RPL26, RPL27, RPL27A, RPL28, RPL29, RPL3, RPL30, RPL31, RPL32, RPL34, RPL35, RPL35A, RPL36, RPL36A, RPL37, RPL37A, RPL38, RPL39, RPL4, RPL5, RPL6, RPL7, RPL7A, RPL8, RPL9, RPLP0, RPLP2, RPN1, RPS10, RPS11, RPS13, RPS14, RPS15, RPS15A, RPS16, RPS17, RPS18, RPS19, RPS2, RPS20, RPS23, RPS24, RPS25, RPS26, RPS27, RPS27A, RPS27L, RPS3, RPS3A, RPS4X, RPS4Y1, RPS5, RPS6, RPS7, RPS8, RPS9, RPSA, RRBP1, RTCB, RTRAF, RUVBL1, RYR1, S100A8, S100A9, SAP30BP, SEC16A, SEC61A1, SERBP1, SF3A1, SF3A3, SF3B2, SF3B3, SHMT2, SLC25A5, SNRPB, SNRPB2, SNRPC, SNRPD1, SNRPD3, SNRPE, SNRPF, SNU13, SNX9, SRRM1, SRSF10, SRSF2, SRSF3, SRSF6, SRSF7, SSR1, STOM, STUB1, TFRC, TMOD3, TPD52L2, TPM3, TRA2A, TRA2B, TRMT6, TUBA1B, TUBA4B, TUBAL3, TUBB, TUBB4A, TUBB4B, TUBB6, TUBG1, TUBGCP2, TUBGCP3, TUBGCP4, U2AF1, UBB, VDAC2, VIM, YBX1, YBX3, YWHAG, YWHAQ, YWHAZ, ZFP36

Column: supp_054833.115_Dataset_S1.xls-TTP_0hr-Gene_Symbol
Caption: Supplemental Material
Genes (430): ACIN1, ACTA2, ACTB, ACTC1, AFF4, ALB, ALDOA, ALYREF, APOB, AQR, ARGLU1, ARHGEF6, ARHGEF7, ATP2A1, ATP2A2, ATXN2L, BCAS2, BCLAF1, BMI1, BUD31, CACTIN, CAD, CALM1, CAND1, CANX, CAPZA2, CBX4, CBX8, CCDC12, CCNL1, CCT2, CCT3, CCT4, CCT5, CCT6A, CCT7, CCT8, CDC5L, CDK11B, CFAP20, CFL1, CHERP, CHTOP, CKAP5, CLASRP, CLK3, CLTC, CLTCL1, CNOT1, CNOT9, CORO1C, CRBN, CRNKL1, CSNK2A1, CUL2, CUL5, CWC15, CWC22, DCD, DDB1, DDX1, DDX21, DDX41, DDX46, DDX5, DHX15, DNAJA1, DSP, DYNLL2, EEF1A1, EFTUD2, EIF4A3, EIF4E2, ELAVL1, ELOB, ELOC, EMD, ENO3, ENY2, EPPK1, ERH, ESYT1, ESYT2, FAR1, FAU, FBL, FBLL1, FBXO28, FHL3, FLG2, FLNA, FN1, FTH1, GAB2, GAPDH, GIGYF2, GIT1, GIT2, GNA12, GNAI2, GPATCH8, H1-4, H1-5, H2AC11, H2AC4, H2BC12, H3C1, H4C1, HIC2, HMGA1, HMGN2, HNRNPA1, HNRNPA2B1, HNRNPA3, HNRNPC, HNRNPCL1, HNRNPF, HNRNPH1, HNRNPM, HNRNPU, HNRNPUL2, HRG, HRNR, HSD17B4, HSP90AB1, HSPA1A, HSPA5, HSPA6, HSPA8, HSPA9, HSPD1, IK, INTS3, IRF2BP1, IRF2BP2, IRF2BPL, KIF5C, KLHDC10, KRT1, KRT10, KRT14, KRT16, KRT17, KRT2, KRT3, KRT4, KRT5, KRT6A, KRT6B, KRT75, KRT8, KRT9, LINS1, LMNA, LPXN, LSM12, LUC7L, LUC7L2, LUC7L3, MAGOH, MAK16, MATR3, MFAP1, MLLT1, MTCL2, MTMR1, MTMR2, MTSS1, MYH10, MYH14, MYH9, MYL12B, MYL6, MYL6B, MYO1C, MYO1E, MYO5A, MYO5C, MZT1, NAP1L1, NAV2, NEDD1, NEFL, NEFM, NME7, NPM1, NUCLEOLIN, NUDT21, NUFIP2, PABPC1, PAK1, PAK2, PAK3, PAXBP1, PCBP1, PCBP3, PCMT1, PCMTD1, PCMTD2, PDIA6, PGAM5, PHC2, PHF5A, PKM, PLEC, PLRG1, PNN, POTEF, PPIG, PPIL1, PPP1R9B, PPP2R1A, PPP2R5E, PRDX4, PRKD2, PRKD3, PRP4K, PRPF19, PRPF3, PRPF31, PRPF38A, PRPF38B, PRPF4, PRPF40A, PRPF6, PRPF8, PRRT3, PTMA, PUF60, RAB40B, RAB40C, RALY, RBBP6, RBM17, RBM22, RBM25, RBM39, RBM8A, RCN2, RING1, RNF2, RNF220, RNF41, RNPS1, RPL10, RPL10A, RPL11, RPL12, RPL13, RPL13A, RPL14, RPL15, RPL17, RPL18, RPL18A, RPL19, RPL21, RPL22, RPL22L1, RPL23, RPL23A, RPL24, RPL26, RPL27, RPL27A, RPL28, RPL29, RPL3, RPL30, RPL31, RPL32, RPL34, RPL35, RPL35A, RPL36, RPL36A, RPL37, RPL37A, RPL38, RPL39, RPL4, RPL5, RPL6, RPL7, RPL7A, RPL8, RPL9, RPLP0, RPLP1, RPLP2, RPS10, RPS11, RPS13, RPS14, RPS15, RPS15A, RPS16, RPS17, RPS18, RPS19, RPS2, RPS20, RPS23, RPS24, RPS25, RPS26, RPS27, RPS27L, RPS3, RPS3A, RPS4X, RPS4Y1, RPS5, RPS6, RPS7, RPS8, RPS9, RPSA, RRBP1, RSRC1, RSRC2, RTCB, RTRAF, RYR1, SAP18, SAP30BP, SBF1, SBF2, SERBP1, SF3A1, SF3A2, SF3A3, SF3B1, SF3B2, SF3B3, SF3B4, SF3B5, SF3B6, SMU1, SNRNP200, SNRNP27, SNRNP40, SNRNP70, SNRPA1, SNRPB, SNRPB2, SNRPD1, SNRPD2, SNRPD3, SNRPE, SNRPF, SNU13, SNW1, SOD3, SON, SREK1, SRF, SRRM1, SRRM2, SRSF1, SRSF10, SRSF11, SRSF2, SRSF3, SRSF4, SRSF5, SRSF6, SRSF7, SRSF9, STEEP1, STOM, SUGP1, SYF2, TACC3, TCHP, TCP1, TFIP11, TFRC, THRAP3, TLE1, TLE3, TLE4, TLE5, TOGARAM1, TPI1, TPM3, TRA2A, TRA2B, TRAF7, TRIM28, TUBA1B, TUBA4A, TUBAL3, TUBB, TUBB3, TUBB4A, TUBB4B, TUBB6, TUBG1, TUBGCP2, TUBGCP3, TUBGCP4, TUBGCP5, TUBGCP6, TUFM, U2AF1, U2AF2, U2SURP, UBB, UGGT1, VIM, WDR62, XAB2, YBX1, YBX3, ZEB2, ZFP36, ZKSCAN4, ZKSCAN8, ZMAT2, ZNF180, ZNF24, ZNF358, ZNF436, ZNF629, ZNF768, ZNF804B, ZRANB2, ZSCAN22, ZSCAN26

Column: supp_054833.115_Dataset_S1.xls-TTP_2hr-Gene_Symbol
Caption: Supplemental Material
Genes (516): A2M, ABCF2, ACIN1, ACOD1, ACTA2, ACTB, ACTC1, AFF4, AKAP8, ALB, ALDOA, ALYREF, APOB, AQR, ARF4, ARFGEF2, ARGLU1, ARHGEF6, ARHGEF7, ARL1, ASPH, ATP2A1, ATP2A2, ATP5F1A, ATP6V1H, ATXN2L, BCAS2, BCLAF1, BMI1, BUD31, C4A, CACTIN, CAD, CALM1, CALU, CAND1, CANX, CAPZA2, CBX8, CCDC12, CCNL1, CCT2, CCT3, CCT4, CCT5, CCT6A, CCT7, CCT8, CDC40, CDC5L, CDK11B, CFAP20, CFL1, CHERP, CHTOP, CKAP5, CLASRP, CLK3, CLTC, CLTCL1, CNOT1, CNOT10, CNOT11, CNOT2, CNOT3, CNOT6, CNOT6L, CNOT7, CNOT8, CNOT9, CORO1C, CRBN, CRNKL1, CSNK2A1, CUL5, CWC15, CWC22, DDB1, DDX1, DDX21, DDX3X, DDX41, DDX46, DDX5, DHX15, DICER1, DNAJA1, DNAJA2, DNAJA3, DNAJB11, DNAJB6, DNAJC10, DOCK8, DYNLL1, DYNLL2, EEF1A1, EEF2, EFTUD2, EIF4A1, EIF4A3, EIF4E2, ELAVL1, ELOB, ELOC, ENO3, ENY2, EPPK1, ERH, ESYT1, ESYT2, ETV3, FAM120A, FAU, FBL, FHL3, FIP1L1, FLG2, FLNA, FLNB, FRMD4A, FTH1, FUS, GAB2, GAPDH, GCN1, GIGYF1, GIGYF2, GIT1, GIT2, GLUD1, GNA12, GNAI2, GPATCH8, H1-4, H1-5, H2AC4, H2BC12, H3C1, H4C1, HIC2, HNRNPA1, HNRNPA2B1, HNRNPA3, HNRNPAB, HNRNPC, HNRNPCL1, HNRNPD, HNRNPF, HNRNPH1, HNRNPK, HNRNPM, HNRNPU, HP, HRG, HRNR, HSD17B4, HSP90AA1, HSP90AB1, HSPA1A, HSPA5, HSPA6, HSPA8, HSPA9, HSPD1, IDH3B, IFITM1, IK, IPO7, IQSEC1, IQSEC2, IRF2BP1, IRF2BP2, IRF2BPL, KLHDC10, KPNB1, KRT1, KRT10, KRT14, KRT16, KRT2, KRT5, KRT6A, KRT6B, KRT75, KRT8, KRT9, LCK, LMNA, LPL, LPXN, LRP1, LSM12, LUC7L, LUC7L2, LUC7L3, LYZ, MAGOH, MATR3, MFAP1, MLLT1, MPEG1, MTCL2, MTMR1, MTMR2, MTSS1, MYBBP1A, MYH10, MYH14, MYH9, MYL12B, MYL6, MYL6B, MYO1C, MYO1E, MYO5A, MYO9B, MZT1, NAGLU, NAP1L1, NAV2, NDUFS1, NEDD1, NEFL, NLRP3, NME7, NPM1, NRP2, NUCLEOLIN, NUDT21, NUFIP2, NUP93, P4HB, PABPC1, PAK2, PAK3, PAXBP1, PCBP1, PCBP3, PCMT1, PCMTD1, PCMTD2, PDHB, PDIA6, PFDN2, PFKL, PGAM5, PHC2, PHF5A, PKM, PLEC, PLRG1, PNN, POTEF, PPIG, PPIL1, PPP1CC, PPP1R9B, PPP2R1A, PPP2R2A, PPP6C, PPP6R3, PRDX1, PRDX4, PRKD2, PRKD3, PRMT1, PRP4K, PRPF19, PRPF3, PRPF31, PRPF38A, PRPF38B, PRPF39, PRPF4, PRPF40A, PRPF6, PRPF8, PRRT3, PSMA5, PSMC2, PSMD2, PTMA, PUF60, PYCR1, RAB40C, RAC2, RACK1, RALY, RANGAP1, RASGRP3, RAVER1, RBBP6, RBM14, RBM17, RBM22, RBM25, RBM39, RBM8A, RBMX, RCN2, RING1, RNF2, RNF220, RNF41, RNPS1, RPL10, RPL10A, RPL11, RPL12, RPL13, RPL13A, RPL14, RPL15, RPL17, RPL18, RPL18A, RPL19, RPL21, RPL22, RPL22L1, RPL23, RPL23A, RPL24, RPL26, RPL27, RPL27A, RPL28, RPL29, RPL3, RPL30, RPL31, RPL32, RPL34, RPL35, RPL35A, RPL36, RPL36A, RPL37, RPL37A, RPL38, RPL39, RPL4, RPL5, RPL6, RPL7, RPL7A, RPL8, RPL9, RPLP0, RPLP1, RPLP2, RPS10, RPS11, RPS13, RPS14, RPS15, RPS15A, RPS16, RPS17, RPS18, RPS19, RPS2, RPS20, RPS23, RPS24, RPS25, RPS26, RPS27, RPS27L, RPS3, RPS3A, RPS4X, RPS4Y1, RPS5, RPS6, RPS7, RPS8, RPS9, RPSA, RRBP1, RSRC1, RSRC2, RTCB, RTRAF, RUVBL1, RYR1, S100A7, S100A8, S100A9, SAP18, SAP30BP, SART1, SBF1, SBF2, SEC16A, SF3A1, SF3A2, SF3A3, SF3B1, SF3B2, SF3B3, SF3B4, SF3B5, SF3B6, SHMT2, SKP1, SMU1, SNRNP200, SNRNP27, SNRNP40, SNRNP70, SNRPA1, SNRPB, SNRPB2, SNRPC, SNRPD1, SNRPD2, SNRPD3, SNRPE, SNRPF, SNW1, SOD3, SON, SREK1, SRF, SRRM1, SRRM2, SRSF1, SRSF10, SRSF11, SRSF2, SRSF3, SRSF4, SRSF5, SRSF6, SRSF7, SSR1, STEEP1, STOM, SUGP1, SYF2, TACC3, TCHP, TCP1, TFIP11, TFRC, THRAP3, TLE1, TLE3, TLE4, TLE5, TMX3, TOGARAM1, TPI1, TPM3, TRA2A, TRA2B, TRAF7, TRIM28, TUBA1B, TUBA3C, TUBA4A, TUBA4B, TUBAL3, TUBB, TUBB2A, TUBB3, TUBB4A, TUBB4B, TUBB6, TUBG1, TUBGCP2, TUBGCP3, TUBGCP4, TUBGCP5, TUBGCP6, TUFM, U2AF1, U2AF2, U2SURP, UBAP2L, UBB, UBR5, UGGT1, USP7, USP9X, VIM, VPS16, WDR26, XAB2, XPO5, YBX1, YBX3, YTHDF2, YWHAB, YWHAE, YWHAG, YWHAH, YWHAQ, YWHAZ, ZCCHC8, ZEB2, ZFP36, ZKSCAN8, ZMAT2, ZNF180, ZNF24, ZNF281, ZNF358, ZNF436, ZNF629, ZNF768, ZNF804B, ZRANB2, ZSCAN22, ZSCAN26

Column: supp_054833.115_Dataset_S1.xls-TTP_4hr-Gene_Symbol
Caption: Supplemental Material
Genes (488): A2M, ABCF2, ACIN1, ACOD1, ACTA2, ACTB, ACTC1, AFF4, AKAP8, ALB, ALDOA, ALYREF, APOB, AQR, ARF4, ARGLU1, ARHGEF6, ARHGEF7, ARL1, ASPH, ATP2A1, ATP2A2, ATP5F1A, ATP6V1H, ATXN2L, BCAS2, BCLAF1, BMI1, BUD31, C4A, CACTIN, CAD, CALM1, CALU, CAND1, CANX, CAPZA2, CBX8, CCNL1, CCT2, CCT3, CCT4, CCT5, CCT6A, CCT7, CCT8, CDC5L, CDK11B, CFAP20, CHTOP, CLASRP, CLTC, CLTCL1, CNOT1, CNOT10, CNOT11, CNOT2, CNOT3, CNOT6, CNOT6L, CNOT7, CNOT8, CNOT9, CORO1C, CRBN, CRNKL1, CSNK2A1, CUL5, CYFIP1, DDB1, DDX21, DDX3X, DDX46, DDX5, DHX15, DNAJA1, DNAJA2, DNAJA3, DNAJB11, DNAJC10, DYNLL2, EEF1A1, EEF2, EFTUD2, EIF4A1, EIF4A3, EIF4E2, ELAVL1, ELOB, ELOC, ENO1, ENO3, ENY2, EPPK1, ERH, ESYT2, ETV3, FAM120A, FAR1, FAU, FBLL1, FHL3, FIP1L1, FLG2, FLNA, FLNB, FN1, FRMD4A, FTH1, FUS, GAB2, GAPDH, GCN1, GIGYF1, GIGYF2, GIT1, GIT2, GLUD1, GNA12, GNAI2, GPATCH8, H1-4, H1-5, H2AC11, H2AC4, H2BC12, H3C1, H4C1, HIC2, HMGA1, HMGN2, HNRNPA2B1, HNRNPA3, HNRNPAB, HNRNPC, HNRNPCL1, HNRNPD, HNRNPF, HNRNPH1, HNRNPH2, HNRNPK, HNRNPM, HNRNPU, HP, HRG, HRNR, HSD17B4, HSP90AA1, HSP90AB1, HSPA1A, HSPA5, HSPA8, HSPA9, HSPD1, HUWE1, IDH3B, IFITM1, IK, IPO7, IQGAP1, IQSEC1, IQSEC2, IRF2BP1, IRF2BP2, IRF2BPL, KIF5C, KLHDC10, KPNB1, KRT1, KRT10, KRT14, KRT2, KRT5, KRT6A, KRT6B, KRT75, KRT77, KRT8, KRT9, LCK, LMNA, LPL, LPXN, LRP1, LUC7L, LUC7L2, LUC7L3, MAGOH, MATR3, MFAP1, MPEG1, MTCL2, MTMR1, MTMR2, MTSS1, MYBBP1A, MYH9, MYL12B, MYL6, MYL6B, MYO1E, MZT1, NAGLU, NAP1L1, NDUFS1, NEDD1, NEFL, NEFM, NISCH, NLRP3, NME7, NPM1, NRP2, NT5DC2, NUCLEOLIN, NUDT21, NUP93, P4HA1, P4HB, PABPC1, PAK2, PAK3, PAXBP1, PCBP1, PCBP3, PCMT1, PCMTD1, PCMTD2, PDCD6, PDHB, PDIA6, PFDN2, PFKL, PGAM5, PHC2, PHF5A, PKM, PLEC, PLRG1, PNN, POTEF, PPIG, PPIL1, PPP2CB, PPP2R1A, PPP2R2A, PPP6C, PRDX1, PRDX4, PRKD2, PRKD3, PRP4K, PRPF19, PRPF38A, PRPF38B, PRPF39, PRPF4, PRPF40A, PRPF6, PRPF8, PRRT3, PSMA5, PSMD2, PTMA, PUF60, PYCR1, RAB40C, RAC2, RACK1, RALY, RANGAP1, RAVER1, RBM14, RBM17, RBM22, RBM25, RBM39, RBM7, RBM8A, RBMX, RCN2, RING1, RNF2, RNF220, RNF41, RNPS1, RPL10, RPL10A, RPL11, RPL12, RPL13, RPL13A, RPL14, RPL15, RPL17, RPL18, RPL18A, RPL19, RPL21, RPL22, RPL22L1, RPL23, RPL23A, RPL24, RPL26, RPL27, RPL27A, RPL28, RPL29, RPL3, RPL30, RPL31, RPL32, RPL34, RPL35, RPL35A, RPL36, RPL36A, RPL37A, RPL38, RPL39, RPL4, RPL5, RPL6, RPL7, RPL7A, RPL8, RPL9, RPLP0, RPLP1, RPLP2, RPN1, RPS10, RPS11, RPS13, RPS14, RPS15, RPS15A, RPS16, RPS17, RPS18, RPS19, RPS2, RPS20, RPS23, RPS24, RPS25, RPS26, RPS27, RPS27L, RPS3, RPS3A, RPS4X, RPS4Y1, RPS5, RPS6, RPS7, RPS8, RPS9, RPSA, RRBP1, RSRC1, RSRC2, RTCB, RTRAF, RUVBL1, S100A9, SAP18, SAP30BP, SBF1, SEC16A, SF3A1, SF3A2, SF3A3, SF3B1, SF3B2, SF3B3, SF3B4, SF3B5, SF3B6, SHMT2, SMU1, SNRNP200, SNRNP27, SNRNP40, SNRNP70, SNRPA1, SNRPB, SNRPB2, SNRPD1, SNRPD2, SNRPD3, SNRPE, SNRPF, SNW1, SOD3, SON, SRF, SRRM1, SRRM2, SRSF1, SRSF10, SRSF11, SRSF2, SRSF3, SRSF4, SRSF5, SRSF6, SRSF7, SRSF9, SSR1, STEEP1, STOM, SUGP1, SYF2, TACC3, TCHP, TCP1, TFIP11, TFRC, THRAP3, TLE1, TLE3, TLE4, TLE5, TLN2, TMX3, TOGARAM1, TPI1, TRA2A, TRA2B, TRAF7, TRIM28, TUBA1B, TUBA4A, TUBA4B, TUBAL3, TUBB, TUBB2A, TUBB3, TUBB4A, TUBB4B, TUBB6, TUBG1, TUBGCP2, TUBGCP3, TUBGCP4, TUBGCP5, TUBGCP6, TUFM, U2AF1, U2AF2, U2SURP, UBAP2L, UBB, UBR5, UGGT1, USP7, USP9X, VIM, VPS16, WDR26, XAB2, YBX1, YBX3, YTHDF2, YTHDF3, YWHAB, YWHAE, YWHAG, YWHAH, YWHAQ, YWHAZ, ZC3H18, ZCCHC8, ZEB2, ZFP36, ZKSCAN8, ZMAT2, ZNF180, ZNF24, ZNF358, ZNF436, ZNF768, ZNF804B, ZRANB2, ZSCAN22, ZSCAN26

Column: supp_054833.115_Dataset_S1.xls-TTP_8hr-Gene_Symbol
Caption: Supplemental Material
Genes (484): ABCF2, ACBD5, ACIN1, ACOD1, ACTA2, ACTB, AFF4, ALB, ALYREF, AMBRA1, APOB, AQR, ARF3, ARFGEF2, ARGLU1, ARHGEF6, ARHGEF7, ARL1, ASPH, ATP2A1, ATP2A2, ATP5F1A, ATP6V1A, ATXN2L, BANF1, BCAS2, BCLAF1, BUD31, C4A, CACTIN, CAD, CALM1, CALU, CAND1, CANX, CCNL1, CCT2, CCT3, CCT4, CCT5, CCT6A, CCT7, CCT8, CDC5L, CDK11B, CFAP20, CHTOP, CLASRP, CLK3, CLTC, CLTCL1, CNOT1, CNOT10, CNOT11, CNOT2, CNOT3, CNOT6, CNOT6L, CNOT7, CNOT8, CNOT9, CRBN, CSNK2A1, CUL5, CWC15, CWC22, DCD, DDB1, DDX1, DDX18, DDX3X, DDX46, DDX5, DHX15, DNAJA1, DNAJA2, DNAJA3, DNAJB6, DNAJC10, DOCK8, DSG1, DYNLL1, EEF1A1, EEF2, EFTUD2, EIF4A1, EIF4A3, EIF4E2, ELOB, ELOC, ENO1, ENO3, ENY2, EPPK1, ERH, ETV3, FAM120A, FAU, FHL3, FLG, FLG2, FLNA, FN1, FRMD4A, FTH1, FUS, GAB2, GAPDH, GCN1, GID8, GIGYF1, GIGYF2, GIT1, GIT2, GLUD1, GNA12, GNAI2, GPATCH8, H1-4, H1-5, H2AC4, H2BC12, H3C1, H4C1, HIC2, HNRNPA1, HNRNPA2B1, HNRNPA3, HNRNPC, HNRNPCL1, HNRNPD, HNRNPF, HNRNPH1, HNRNPH2, HNRNPK, HNRNPM, HNRNPU, HP, HRG, HRNR, HSD17B4, HSP90AA1, HSP90AB1, HSPA1A, HSPA5, HSPA8, HSPA9, HSPD1, IDH3B, IFITM1, IK, IKZF1, IPO7, IQGAP1, IQSEC1, IQSEC2, IRF2BP1, IRF2BP2, IRF2BPL, JUP, KHDRBS1, KLHDC10, KPNB1, KRT1, KRT10, KRT14, KRT16, KRT17, KRT2, KRT3, KRT5, KRT6A, KRT6B, KRT75, KRT77, KRT8, KRT9, LCK, LMNA, LPL, LPXN, LRP1, LUC7L, LUC7L2, LUC7L3, LYZ, MAGOH, MATR3, MFAP1, MLLT1, MPEG1, MTCL2, MTMR1, MTMR2, MTSS1, MYBBP1A, MYH14, MYH9, MYL12B, MYL6, MYL6B, MYO1E, MYO1F, MYO9B, MZT1, NARS1, NDUFS1, NEDD1, NEFL, NLRP3, NME7, NOS2, NPM1, NRP2, NT5DC2, NUCLEOLIN, NUDT21, NUP188, NUP93, P4HA1, P4HB, PABPC1, PAXBP1, PCBP1, PCBP3, PCMT1, PCMTD1, PCMTD2, PDHB, PDIA6, PFKL, PGAM5, PHC2, PHF5A, PKM, PLEC, PLRG1, PNN, POLR2H, POTEF, PPIG, PPIL1, PPP2CB, PPP2R1A, PPP2R2A, PPP6C, PPP6R3, PRDX1, PRDX3, PRDX4, PRKAR1A, PRKD2, PRKD3, PRMT1, PRMT5, PRP4K, PRPF19, PRPF38A, PRPF38B, PRPF39, PRPF4, PRPF40A, PRPF8, PRRT3, PSMA5, PSMD3, PTGS2, PUF60, PYCR1, RAB33B, RAC2, RACK1, RALY, RAVER1, RBBP6, RBM14, RBM17, RBM22, RBM25, RBM39, RBM7, RBM8A, RCN2, RNF2, RNF220, RNPS1, RPL10, RPL10A, RPL11, RPL12, RPL13, RPL13A, RPL14, RPL15, RPL17, RPL18, RPL18A, RPL19, RPL21, RPL22L1, RPL23, RPL23A, RPL24, RPL26, RPL27, RPL27A, RPL28, RPL3, RPL30, RPL31, RPL32, RPL34, RPL35, RPL35A, RPL36, RPL36A, RPL37, RPL37A, RPL38, RPL39, RPL4, RPL5, RPL6, RPL7, RPL7A, RPL8, RPL9, RPLP0, RPLP1, RPLP2, RPN1, RPS10, RPS11, RPS13, RPS14, RPS15, RPS15A, RPS16, RPS17, RPS18, RPS19, RPS2, RPS20, RPS23, RPS24, RPS25, RPS26, RPS27, RPS27L, RPS3, RPS3A, RPS4X, RPS4Y1, RPS5, RPS6, RPS7, RPS8, RPS9, RPSA, RSRC1, RSRC2, RTCB, RTRAF, RUVBL1, RYR1, SAP18, SAP30BP, SBF1, SEC16A, SEC61A1, SF3A1, SF3A2, SF3A3, SF3B1, SF3B2, SF3B3, SF3B4, SF3B5, SF3B6, SHMT2, SKP1, SMU1, SNRNP200, SNRNP27, SNRNP40, SNRNP70, SNRPA1, SNRPB, SNRPB2, SNRPD1, SNRPD2, SNRPD3, SNRPE, SNRPF, SNW1, SOD3, SRRM1, SRRM2, SRRT, SRSF1, SRSF10, SRSF11, SRSF2, SRSF3, SRSF4, SRSF5, SRSF6, SRSF7, SRSF9, SSR1, STEEP1, STOM, SYF2, TACC3, TBL1X, TCHP, TCP1, TFIP11, TFRC, THRAP3, TLE1, TLE3, TLE4, TLE5, TLN2, TMX3, TRA2A, TRA2B, TRAF7, TRIM28, TUBA1B, TUBA1C, TUBA3C, TUBA4A, TUBA4B, TUBAL3, TUBB, TUBB2A, TUBB3, TUBB4A, TUBB4B, TUBB6, TUBG1, TUBGCP2, TUBGCP3, TUBGCP4, TUBGCP5, TUBGCP6, TUFM, TXN, TXNDC5, U2AF1, U2AF2, U2SURP, UBB, UGGT1, USP7, USP9X, USP9Y, VIM, VPS16, VTN, WDR26, WDR6, XPO5, YBX1, YBX3, YTHDF2, YTHDF3, YWHAB, YWHAE, YWHAG, YWHAH, YWHAQ, YWHAZ, ZC3H18, ZCCHC8, ZEB2, ZFP36, ZMAT2, ZNF24, ZNF281, ZNF436, ZRANB2

Column: supp_054833.115_Dataset_S1.xls-TTP_24hr-Gene_Symbol; supp_054833.115_Dataset_S1.xls-TTP_24hr-Gene_Symbol_1
Caption: Supplemental Material
Genes (564): A2M, ABCF2, ACBD5, ACIN1, ACOD1, ACTA2, ACTB, ACTC1, ACTN4, ACTR2, ACTR3, AFF4, AHCYL1, ALB, ALDOA, ALYREF, ANXA2, AQR, ARAP3, ARGLU1, ARHGEF6, ARHGEF7, ARL1, ARPC1B, ARPC2, ARPC3, ARPC4, ARPC5, ASPH, ATP2A1, ATP2A2, ATP5F1A, ATP6V1A, ATP6V1B1, ATP6V1H, ATXN2L, BANF1, BCAS2, BCLAF1, BMI1, BRIX1, BUD31, C4A, CACTIN, CAD, CALM1, CAND1, CANX, CAPZA1, CAPZA2, CAPZB, CBX4, CBX8, CCNK, CCNL1, CCT2, CCT3, CCT4, CCT5, CCT6A, CCT7, CCT8, CDC5L, CDK11B, CFAP20, CFL1, CHERP, CHTOP, CLASRP, CLK3, CLTC, CLTCL1, CNOT1, CNOT10, CNOT11, CNOT2, CNOT3, CNOT6, CNOT6L, CNOT7, CNOT8, CNOT9, CORO1A, CORO1C, CRBN, CSNK2A1, CUL2, CUL5, CWC22, CYFIP1, DCAF10, DCAF7, DCD, DDB1, DDX1, DDX10, DDX18, DDX21, DDX24, DDX3X, DDX46, DDX5, DHX15, DHX30, DKC1, DNAJA1, DNAJA2, DNAJC10, DSG1, DSP, DYNC1I2, DYNLL1, EBNA1BP2, EEF1A1, EEF1G, EEF2, EFHD2, EFTUD2, EIF4A1, EIF4A3, EIF4E2, EIF5A, ELOB, ELOC, ENO1, ENY2, EPPK1, ERH, ESYT1, ESYT2, FAM120A, FAU, FBL, FBLL1, FBXO28, FHL3, FIP1L1, FLG, FLG2, FLNA, FLNB, FN1, FUS, FXR1, FXR2, GAB2, GAPDH, GID8, GIGYF1, GIGYF2, GIT1, GIT2, GNAI2, GPATCH4, GPATCH8, GSN, GTPBP4, H1-4, H1-5, H2AC11, H2AC4, H2AX, H2BC12, H3C1, H4C1, HDAC1, HIC2, HNRNPA2B1, HNRNPA3, HNRNPAB, HNRNPC, HNRNPCL1, HNRNPF, HNRNPH1, HNRNPK, HNRNPM, HNRNPU, HNRNPUL2, HRG, HRNR, HSD17B4, HSP90AA1, HSP90AB1, HSP90B1, HSPA1A, HSPA5, HSPA6, HSPA8, HSPA9, HSPD1, HUWE1, IFITM1, IK, INTS3, IPO7, IQGAP1, IRF2BP1, IRF2BP2, IRF2BPL, JUP, KIF5B, KIF5C, KLHDC10, KRT1, KRT10, KRT14, KRT16, KRT2, KRT3, KRT5, KRT6A, KRT6B, KRT75, KRT77, KRT78, KRT8, KRT80, KRT9, LCK, LMNA, LMNB1, LPXN, LSM12, LUC7L, LUC7L2, LUC7L3, MAGOH, MATR3, MED12, MED23, MED24, MFAP1, MLLT1, MORC3, MPEG1, MTCL2, MTMR1, MTMR2, MTSS1, MYBBP1A, MYH10, MYH14, MYH9, MYL12B, MYL6, MYL6B, MYO18A, MYO1C, MYO1D, MYO1E, MYO1F, MYO5A, MYO5C, MZT1, NAP1L1, NARS1, NAT10, NAV2, NEDD1, NEFL, NLRP3, NME7, NOP2, NOP56, NOS2, NPM1, NUCLEOLIN, NUDT21, NUFIP2, P4HB, PABPC1, PAK1, PAK2, PAK3, PAXBP1, PCBP1, PCBP3, PCGF2, PCMT1, PCMTD1, PCMTD2, PDIA6, PFKL, PGAM5, PHC2, PHF5A, PKM, PLEC, PLRG1, PNN, POF1B, POLR2H, POTEF, PPIG, PPIL1, PPP1CC, PPP1R12A, PPP1R9B, PPP2CB, PPP2R1A, PPP2R2A, PPP2R5E, PPP6C, PPP6R3, PRDX1, PRDX2, PRDX3, PRDX4, PRKD2, PRKD3, PRMT1, PRMT2, PRP4K, PRPF19, PRPF3, PRPF31, PRPF38A, PRPF38B, PRPF4, PRPF40A, PRPF6, PRPF8, PRRT3, PRSS1, PSMA5, PSMC2, PSMD2, PTGS1, PTGS2, PUF60, PUM3, PWP1, RAB40B, RAB40C, RAC2, RACK1, RALY, RARS1, RBM17, RBM22, RBM25, RBM28, RBM39, RBM7, RBM8A, RBMX, RBMXL2, RING1, RNF2, RNF220, RNF41, RNPS1, RPL10, RPL10A, RPL11, RPL12, RPL13, RPL13A, RPL14, RPL15, RPL17, RPL18, RPL18A, RPL19, RPL21, RPL22, RPL23, RPL23A, RPL24, RPL26, RPL27, RPL27A, RPL28, RPL3, RPL30, RPL31, RPL32, RPL34, RPL35, RPL35A, RPL36, RPL36A, RPL37, RPL37A, RPL38, RPL39, RPL4, RPL5, RPL6, RPL7, RPL7A, RPL8, RPL9, RPLP0, RPLP1, RPLP2, RPS10, RPS11, RPS12, RPS13, RPS14, RPS15, RPS15A, RPS16, RPS17, RPS18, RPS19, RPS2, RPS20, RPS23, RPS24, RPS25, RPS26, RPS27, RPS27A, RPS27L, RPS28, RPS3, RPS3A, RPS4X, RPS4Y1, RPS5, RPS6, RPS7, RPS8, RPS9, RPSA, RRBP1, RSRC2, RTCB, RTRAF, RYR1, S100A7, S100A8, S100A9, SAP18, SAP30BP, SART1, SBF1, SBF2, SEC16A, SEC61A1, SERBP1, SF3A1, SF3A2, SF3A3, SF3B1, SF3B2, SF3B3, SF3B4, SF3B5, SF3B6, SKP1, SLC25A5, SMU1, SNRNP200, SNRNP27, SNRNP40, SNRNP70, SNRPA1, SNRPB, SNRPB2, SNRPC, SNRPD1, SNRPD2, SNRPD3, SNRPE, SNRPF, SNU13, SNW1, SOD3, SON, SPECC1, SQSTM1, SRF, SRP68, SRP72, SRRM1, SRRM2, SRRT, SRSF1, SRSF10, SRSF11, SRSF2, SRSF3, SRSF4, SRSF5, SRSF6, SRSF7, SRSF9, SSBP1, SSR1, STEEP1, STOM, SUGP1, TCHP, TCP1, TFIP11, TFRC, THRAP3, TLE1, TLE3, TLE4, TLE5, TLN1, TMOD3, TOGARAM1, TPM1, TPM3, TRA2A, TRA2B, TRAF7, TRIM28, TSLIG3A, TUBA1B, TUBA4B, TUBAL3, TUBB, TUBB3, TUBB4A, TUBB4B, TUBB6, TUBG1, TUBGCP2, TUBGCP3, TUBGCP4, TUBGCP5, TUBGCP6, TUFM, TXN, U2AF1, U2AF2, U2SURP, UBB, USP7, USP9X, USP9Y, VDAC2, VIM, WDR26, WDR6, YBX1, YBX3, YWHAB, YWHAE, YWHAG, YWHAH, YWHAQ, YWHAZ, ZFP36, ZKSCAN8, ZMAT2, ZNF180, ZNF24, ZNF326, ZNF358, ZNF436, ZNF629, ZNF638, ZNF768, ZNF804B, ZRANB2, ZSCAN22, ZSCAN26
